Paper: PMC6932955
Source: Rummagene, which extracts columns of genes from supplementary tables. Genes are given as human symbols even where the study used another organism, and not in the table's order.

Column: fbioe-07-00421.nxml--Gene
Caption: used for quantitative analysis of the gene expression. The primers analyzed are listed in **Table 2**  Description of the gene used in RT-qPCRVCANBGNCOL1A1IL6IL-10
Genes (5): BGN, COL1A1, IL10, IL6, VCAN
